Source: Rummagene, which extracts columns of genes from supplementary tables. Genes are given as human symbols even where the study used another organism, and not in the table's order.

Genes (40): BCORL1 ASXL2 BCL11B BCL2L11 APC ACVR1 AXL BCL2 ABL1 BCL6 ARID5B ALK AURKB AMER1 ATRX ABL2 ARAF BCL10 ATF1 ARID1A ANKRD11 ATR BAP1 AXIN2 ARID2 ACVR1B ASXL1 AXIN1 AKT2 AR ATM ARID1B B2M BARD1 BCOR AKT1 AURKA AKT3 BCL2L1 ALOX12B
Column: Supplementary_material-Suppl.1-s1.docx-0-Gene_list_of_the_sequenced_NGS_panel_485_genes

Genes (40): BRCA2 CDK12 CDKN2C CD79A BRD4 BRCA1 CD276 BIRC3 BLM CDKN1A CDKN1B CD79B BRD3 CFTR CCND3 CASP8 CCND1 BRIP1 BRAF CDKN2B CDC73 CDKN2A CBL CEBPA CHEK2 CDK4 CCNE1 BTK CDK8 CHEK1 CHD4 CDK6 CBFB CALR CARD11 CDH1 BMPR1A CCND2 CD274 BCR
Column: Supplementary_material-Suppl.1-s1.docx-0-Gene_list_of_the_sequenced_NGS_panel_485_genes_1

Genes (40): EGFR EPHA3 CRKL EED CSF1R EMSY CIC DIS3 EPCAM DDR2 CYSLTR2 CSF3R DPYD EIF1AX CTLA4 DICER1 EPHB1 EP300 CUL3 CTNNA1 DOT1L EML4 CYLD DEK DAXX ERBB3 CTNNB1 DDX41 DNAJB1 ERBB2 CTCF EPHA7 ERCC1 EPHB4 CUX1 ERBB4 CREBBP CXCR4 CRLF2 EPHA5
Column: Supplementary_material-Suppl.1-s1.docx-0-Gene_list_of_the_sequenced_NGS_panel_485_genes_2

Genes (40): FGF5 ERCC2 FANCG FGF23 EWSR1 FANCE FAS EZH2 ETS1 ERRFI1 FANCI ETV5 ERF FGF2 ERG FANCL FGF14 FGF12 FGF6 FANCC FANCF EXT1 FGF10 FANCD2 ETV4 ETV1 FGF7 FANCA FGF3 FGF19 FGF8 ESR1 ERCC4 ETV6 ERCC3 ERCC5 FGF1 FGF4 FBXW7 FAT1
Column: Supplementary_material-Suppl.1-s1.docx-0-Gene_list_of_the_sequenced_NGS_panel_485_genes_3

Genes (40): HLA-A FLCN GATA6 GATA2 GRM3 FYN HLA-B FLT3 GNA11 HGF FGF9 FOXO3 FUBP1 GATA4 FGFR4 FOXL2 FLT4 GRIN2A FRS2 FOXP1 GABRA6 GLI1 FGFR1 FLT1 FGFR3 FLI1 GEN1 FZR1 GPS2 FOXA1 FH GATA1 GATA3 GNAQ GSK3B FGFR2 HDAC1 GAB2 FOXO1 GNAS
Column: Supplementary_material-Suppl.1-s1.docx-0-Gene_list_of_the_sequenced_NGS_panel_485_genes_4

Genes (40): IRF2 ID3 IL7R IGF1 IRS1 KIF5B INSR IL2 IL10 HSP90AA1 IRF4 INHBA IKBKE IKZF1 INHA KAT6A INPPL1 HRAS IDH2 IL6ST JAK2 IGF2R KDM5A IRS2 HNF1A JAK3 KDR IGF1R IDH1 JUN KEAP1 HLA-C INO80 ICOSLG JAK1 INPP4B KDM6A KDM5C INPP4A IGF2
Column: Supplementary_material-Suppl.1-s1.docx-0-Gene_list_of_the_sequenced_NGS_panel_485_genes_5

Genes (40): MLH1 MITF KMT2C KLF4 MEF2B KMT2B KRAS KNSTRN MAX MDC1 KLHL6 MDM4 MALT1 MAP2K2 LYN KIT MAP3K1 MCL1 MET LMO1 LATS2 LCK MAPK1 MDM2 MAPK3 MGA MEN1 MPL KMT2D LATS1 MLLT3 MAFB MED12 MAP2K4 MAF MLLT10 KMT2A MAP2K1 MAGI2 LAMP1
Column: Supplementary_material-Suppl.1-s1.docx-0-Gene_list_of_the_sequenced_NGS_panel_485_genes_6

Genes (40): NSD1 NFKBIA MYCN MYH11 MUTYH NSD2 NSD3 MYC NBN NOTCH2 MYCL MTOR NTRK3 NOTCH1 NF1 NCOR1 NKX2-1 MYD88 NOTCH3 NEGR1 MST1R NOTCH4 MSH2 MSH3 NPM1 MTAP NTRK1 NCOA3 MSI1 NFE2L2 NRAS NTRK2 MYOD1 MRE11 NRG1 NKX3-1 NF2 NTHL1 MSH6 NUP214
Column: Supplementary_material-Suppl.1-s1.docx-0-Gene_list_of_the_sequenced_NGS_panel_485_genes_7

Genes (40): PIK3CD PDGFB PIM1 PDGFRB NUP98 PIK3CG POLD1 PNRC1 PHOX2B PPP2R1A PLCG2 PML PARP2 PPARG PBRM1 PIK3C2B PARP1 PIK3R1 PDGFRA PLK2 NUP93 PIK3C2G PAX5 PAK1 PIK3CB PHF6 POLE NUTM1 PMS2 PALB2 PDCD1 PIK3R2 PIK3C3 PIK3R3 PMS1 PIK3CA PARP3 PAX8 PGR PDCD1LG2
Column: Supplementary_material-Suppl.1-s1.docx-0-Gene_list_of_the_sequenced_NGS_panel_485_genes_8

Genes (40): RAC1 RPS6KA4 RAD52 PTPRT QKI RBM10 RAD51D RHOA RAD21 PRSS1 ROS1 PTPRS RB1 RAD51B PPP6C RNF43 PPP2R2A PRKCI PTCH1 RARA RAD51 PRDM1 REL PTPRD RIT1 RET RICTOR PTEN RECQL4 RPS6KB2 RAD54L PRKAR1A PREX2 RHEB PTPN11 RAD51C PRKDC RAF1 RAD50 RASA1
Column: Supplementary_material-Suppl.1-s1.docx-0-Gene_list_of_the_sequenced_NGS_panel_485_genes_9

Genes (40): SH2D1A SH2B3 RUNX1 SDHB STAG2 STAT5B SDHA SMARCB1 STK11 RUNX1T1 SOX17 SMC1A SMO SMAD2 SF3B1 SRSF2 STAG1 SMARCA4 STAT3 SETD2 SOCS1 SPOP SPRED1 SRC SDHC SETBP1 SOX9 STAT4 STAT5A SPEN SMC3 SPINK1 RRAS2 SOS1 RPTOR SOX2 SMAD3 SLX4 SDHD SMAD4
Column: Supplementary_material-Suppl.1-s1.docx-0-Gene_list_of_the_sequenced_NGS_panel_485_genes_10

Genes (40): TOP2A TP53 SUZ12 VTCN1 TSC2 TP53BP1 TRAF2 U2AF1 TCL1A XRCC2 TOP1 VHL TERT CCN6 SUFU TCF7L2 TFE3 TAL1 TCF3 XPO1 TSC1 TET1 TRAF7 WRN TMPRSS2 SYK TAF1 TET2 TP63 TEK YAP1 TGFBR2 WT1 TBX3 TNFRSF14 VEGFA TGFBR1 WHR1 TNFAIP3 TSHR
Column: Supplementary_material-Suppl.1-s1.docx-0-Gene_list_of_the_sequenced_NGS_panel_485_genes_11

Genes (5): ZNF217 ZRSR2 ZNF703 YES1 ZFHX3
Column: Supplementary_material-Suppl.1-s1.docx-0-Gene_list_of_the_sequenced_NGS_panel_485_genes_12

Genes (26): AXIN2 BAP1 ACVR1 AXL APC ABL1 ATRX BCL10 BCL2 AKT1 AURKA BCL11B ABL2 ATR AR ARAF BRCA1 BMPR1A BARD1 ALK AKT3 ARID2 AKT2 CALR ATM ACVR1B
Column: Supplementary_material-Suppl.1-s1.docx-1-Sustaining_proliferative_signaling_230_genes

Genes (30): BIRC3 BRIP1 CD79B BCL2 BCL2L11 CXCR4 CTNNB1 EPHB4 CASP8 CCND3 CD274 AXL CBL CCNE1 BCL6 BCL11B BRAF BCL2L1 EPHB1 CALR BCR BMPR1A BRCA2 BRCA1 ERBB2 CCND1 BARD1 BAP1 BLM CCND2
Column: Supplementary_material-Suppl.1-s1.docx-1-Sustaining_proliferative_signaling_230_genes_1

Genes (31): CDKN2A ETS1 CDKN1A FGF2 CSF3R CDKN2C CREBBP CHEK2 CDC73 CDK12 CDK6 CCNE1 CD79B CYLD FBXW7 FGF10 CXCR4 CTNNB1 CDKN2B CRLF2 CCND3 FGF1 CHEK1 CDK4 CRKL CSF1R CDKN1B CD274 CEBPA CDK8 FGF6
Column: Supplementary_material-Suppl.1-s1.docx-1-Sustaining_proliferative_signaling_230_genes_2

Genes (32): ETS1 ERBB2 ESR1 ERG DDR2 CREBBP FGF7 CSF1R CDKN2B CTCF EPCAM CTNNB1 CHEK1 CUL3 DEK FGF9 FGFR2 CSF3R DDX41 ERRFI1 FLT1 FGFR1 FLI1 ERCC1 DOT1L CHEK2 ERBB3 ERCC5 CEBPA EGFR ERBB4 EML4
Column: Supplementary_material-Suppl.1-s1.docx-1-Sustaining_proliferative_signaling_230_genes_3

Genes (34): HRAS FOXP1 FGF3 GATA4 FOXO1 ERBB4 FGF4 ETS1 ESR1 FGF19 GATA1 FGFR1 EZH2 FANCL FGF6 GATA3 FGF1 ERCC1 FGF5 ERCC4 FGF10 FGF14 ERG FGF7 FGF12 GATA2 FGF2 HSP90AA1 FGF23 FGF8 FLT4 FAS GATA6 FGF9
Column: Supplementary_material-Suppl.1-s1.docx-1-Sustaining_proliferative_signaling_230_genes_4

Genes (33): FZR1 MAP2K1 FGFR2 NF1 HGF FLT1 FGF7 INO80 IGF1 FRS2 IGF1R FLCN FLT3 FGFR4 GATA3 HRAS NOTCH1 GABRA6 GLI1 KDR NOTCH4 IL10 KAT6A GATA1 GNA11 NFE2L2 FLT4 ICOSLG GAB2 HDAC1 FGF9 GSK3B FGFR3
Column: Supplementary_material-Suppl.1-s1.docx-1-Sustaining_proliferative_signaling_230_genes_5

Genes (34): IGF2 INHA IL6ST INPP4B INO80 IL2 INSR NRAS NTRK2 INHBA ICOSLG MCL1 MAP2K4 MYC KIT IGF1R IRS2 PDGFRB MALT1 JAK2 IRF2 MRE11 MDM2 INPP4A PIK3CB INPPL1 IGF1 IGF2R NBN IL7R PIK3CA IRS1 IL10 PDGFB
Column: Supplementary_material-Suppl.1-s1.docx-1-Sustaining_proliferative_signaling_230_genes_6

Genes (35): NPM1 MITF JUN QKI KNSTRN LYN MAP2K4 RHOA MAP2K1 JAK2 MEN1 MDM4 KMT2D PIK3CD MDM2 MAPK1 KDR MAGI2 LATS2 RAC1 MYC LATS1 KIT RASA1 IRS2 MTOR MST1R NOTCH2 MET PML MRE11 PARP1 KLF4 PARP3 PIK3CG
Column: Supplementary_material-Suppl.1-s1.docx-1-Sustaining_proliferative_signaling_230_genes_7

Genes (36): PLCG2 NOTCH1 NFKBIA NF1 MET NPM1 NTRK2 NKX3-1 MYC MITF RPTOR PRKDC MRE11 RUNX1 SOX17 NTRK3 PIK3R1 PALB2 PGR PIM1 NTRK1 SMO MTOR NBN NF2 RAD51D MYD88 RAD50 SETD2 PIK3CB RECQL4 PBRM1 NRG1 PDGFRB MST1R RICTOR
Column: Supplementary_material-Suppl.1-s1.docx-1-Sustaining_proliferative_signaling_230_genes_8

Genes (36): PRKCI PTPRT RB1 PIK3C3 PLK2 PPARG SLX4 RAD21 PGR PIK3CB RARA STK11 TEK TP53 PRKDC PDGFRB PAK1 RET TBX3 TAL1 PTCH1 TERT PIK3CD SYK STAT3 PRDM1 RICTOR STAT5A RAF1 RASA1 PML PBRM1 NUP214 PTEN PDGFRA PDGFB
Column: Supplementary_material-Suppl.1-s1.docx-1-Sustaining_proliferative_signaling_230_genes_9

Genes (34): YAP1 WT1 TEK WRN VEGFA SMARCB1 RAD51D RHEB SMAD4 RAD51B RPS6KB2 SMO TGFBR1 SMAD3 TERT SMARCA4 RET SOX9 RPTOR RNF43 TP63 RAF1 TGFBR2 RIT1 RICTOR RARA SOS1 SRC TBX3 RB1 SOX17 RASA1 SMAD2 SH2B3
Column: Supplementary_material-Suppl.1-s1.docx-1-Sustaining_proliferative_signaling_230_genes_10

Genes (27): TRAF2 TP53 SUFU SMO SMARCB1 STAT5A STAT3 VHL TGFBR1 SUZ12 STAG2 TSC2 SRC SOX9 SMC3 VEGFA STK11 STAT5B TSC1 TOP1 SMC1A SOS1 STAG1 TBX3 TAL1 STAT4 VTCN1
Column: Supplementary_material-Suppl.1-s1.docx-1-Sustaining_proliferative_signaling_230_genes_11

Genes (14): TGFBR2 ZNF703 TP63 WT1 TP53 TSC2 VHL TSHR VEGFA TRAF2 TSC1 YAP1 CCN6 TGFBR1
Column: Supplementary_material-Suppl.1-s1.docx-1-Sustaining_proliferative_signaling_230_genes_12

Genes (18): BCL6 BAP1 ATM B2M ARID1B ABL1 APC AKT2 ARID1A BCL2 ARID2 AXIN2 BCL2L1 ATR ABL2 AXL AKT1 ACVR1
Column: Supplementary_material-Suppl.1-s1.docx-2-Activating_invasion_and_metastasis_131_genes

Genes (22): BARD1 BCR CDKN1A BRCA1 CSF3R BLM CTNNA1 ATRX BRCA2 BRD4 CD276 BIRC3 CSF1R CRKL CDKN1B CASP8 BRIP1 CD274 CBL CDH1 BMPR1A BCL6
Column: Supplementary_material-Suppl.1-s1.docx-2-Activating_invasion_and_metastasis_131_genes_1

Genes (20): CD79B CYLD EP300 ERBB3 CHEK2 DDR2 EPHA3 ERBB4 CTNNB1 CUL3 ERBB2 ERRFI1 EMSY CTLA4 CXCR4 DOT1L CHEK1 EGFR EPHB4 CREBBP
Column: Supplementary_material-Suppl.1-s1.docx-2-Activating_invasion_and_metastasis_131_genes_2

Genes (24): FANCD2 FGF4 ERCC5 FOXO3 FGFR2 ERCC4 FGF23 GATA6 EZH2 ESR1 FAT1 FAS FANCA EXT1 FGF2 ERCC3 FGF1 ERCC1 FGF10 ERCC2 CYSLTR2 FGF3 FGF19 ETS1
Column: Supplementary_material-Suppl.1-s1.docx-2-Activating_invasion_and_metastasis_131_genes_3

Genes (28): FGF2 FANCF FANCG HNF1A FYN INHBA FGFR1 FANCD2 GATA3 FLT4 FOXA1 FGF9 IGF2 HLA-A FGF7 FANCC HLA-C FGF6 FGFR4 FGFR2 FOXP1 HLA-B FGF8 FANCI FGF5 FANCE FGF10 FLT1
Column: Supplementary_material-Suppl.1-s1.docx-2-Activating_invasion_and_metastasis_131_genes_4

Genes (22): FZR1 HGF GATA3 IL2 IGF1 MDM2 GSK3B GATA4 INO80 FH FGF10 FBXW7 IGF1R HDAC1 FANCL HLA-A IKBKE FOXO3 IRS2 INPPL1 JAK2 HRAS
Column: Supplementary_material-Suppl.1-s1.docx-2-Activating_invasion_and_metastasis_131_genes_5

Genes (25): LCK MSH2 JAK2 IL7R IL2 MEN1 MPL MLH1 INPPL1 KIT INSR MDM4 LYN KRAS KAT6A MYD88 MAGI2 MAP2K1 MET MDC1 KDR MRE11 MTOR KNSTRN IRS2
Column: Supplementary_material-Suppl.1-s1.docx-2-Activating_invasion_and_metastasis_131_genes_6

Genes (21): NRG1 MST1R NTRK3 NOTCH1 MTOR MUTYH NBN NF1 NF2 NFE2L2 MYC MSH3 JAK2 NOTCH4 NKX3-1 NKX2-1 NOTCH2 MITF MSH6 LYN NPM1
Column: Supplementary_material-Suppl.1-s1.docx-2-Activating_invasion_and_metastasis_131_genes_7

Genes (22): PIK3CG NTHL1 PBRM1 PDCD1LG2 PIK3C2G PIK3CB PIK3R2 PIK3CD PDGFB PDCD1 PIK3C2B NOTCH1 PDGFRB PARP3 PARP1 PDGFRA PIK3C3 NSD2 PIK3CA PARP2 PPARG PAK1
Column: Supplementary_material-Suppl.1-s1.docx-2-Activating_invasion_and_metastasis_131_genes_8

Genes (26): SRC RAD50 PMS1 PTEN PIK3CG RAC1 RASA1 PTPRD RHOA RPTOR RICTOR RET RAD21 PIK3R3 PRKCI RAF1 POLD1 PIK3CD PML PMS2 REL SDHD PRKDC QKI PIK3CB PTPRT
Column: Supplementary_material-Suppl.1-s1.docx-2-Activating_invasion_and_metastasis_131_genes_9

Genes (26): TP53 RAD51 RAD54L TSC1 PIK3R1 TCF7L2 RAD51D SMAD4 SMAD3 TET1 SMO PIK3R3 VEGFA RICTOR STAT3 SMAD2 RAD51C PIK3R2 RAD52 SRC SOX9 SH2D1A RPS6KA4 SOS1 RAD51B SPRED1
Column: Supplementary_material-Suppl.1-s1.docx-2-Activating_invasion_and_metastasis_131_genes_10

Genes (20): TSC1 SH2D1A SMAD3 RB1 SLX4 RECQL4 PTPRD TFE3 CCN6 VEGFA TGFBR2 VHL SMARCA4 YAP1 TNFAIP3 TGFBR1 ZNF703 SMARCB1 SETD2 ZFHX3
Column: Supplementary_material-Suppl.1-s1.docx-2-Activating_invasion_and_metastasis_131_genes_11

Genes (7): TNFRSF14 TSC2 XRCC2 SMC3 SMC1A WRN TP53
Column: Supplementary_material-Suppl.1-s1.docx-2-Activating_invasion_and_metastasis_131_genes_12

Genes (12): ATM ARID1B ATR AKT3 KEAP1 AKT1 ARID1A AXIN1 TERT AKT2 APC BRAF
Column: Supplementary_material-Suppl.1-s1.docx-3-Telomere_maintenance_1_gene

Genes (11): HRAS FLCN BCL2L1 CHD4 ARID2 BCL2 GSK3B AXIN2 FGF19 CCND1 NFE2L2
Column: Supplementary_material-Suppl.1-s1.docx-3-Telomere_maintenance_1_gene_1

Genes (10): CCND3 INSR IGF2 CCND1 HDAC1 INO80 IGF1 IGF1R CCND2 CASP8
Column: Supplementary_material-Suppl.1-s1.docx-3-Telomere_maintenance_1_gene_2

Genes (10): MAP2K2 IRS1 CTNNB1 PBRM1 CCND3 CREBBP KRAS MAP2K1 PHF6 CCND2
Column: Supplementary_material-Suppl.1-s1.docx-3-Telomere_maintenance_1_gene_3

Genes (10): MET CCNE1 MTOR SMARCA4 CDK4 GSK3B SMARCB1 MAPK3 MAPK1 EP300
Column: Supplementary_material-Suppl.1-s1.docx-3-Telomere_maintenance_1_gene_4

Genes (8): NRAS PIK3CD CDKN1A CDK6 MYC PIK3CB JUN PIK3CA
Column: Supplementary_material-Suppl.1-s1.docx-3-Telomere_maintenance_1_gene_5

Genes (8): PTEN PIK3R3 PIK3R1 PIK3R2 RNF43 CHEK1 SMAD3 CDKN2A
Column: Supplementary_material-Suppl.1-s1.docx-3-Telomere_maintenance_1_gene_6

Genes (8): SOX17 RICTOR RHOA SMAD4 FAS CHEK2 RAF1 RHEB
Column: Supplementary_material-Suppl.1-s1.docx-3-Telomere_maintenance_1_gene_7

Genes (7): SOS1 IGF1 TCF7L2 RPTOR RPS6KB2 STK11 MDM2
Column: Supplementary_material-Suppl.1-s1.docx-3-Telomere_maintenance_1_gene_8

Genes (5): ARID1A RNF43 TCF7L2 CHD4 CREBBP
Column: Supplementary_material-Suppl.1-s1.docx-10-Wnt_β-catenin

Paper: PMC13432956
